Paper: PMC12281067
Gene lists read by software from the paper's tables and supplementary files (Rummagene). Names were converted to human gene symbols, whatever the organism studied; row order is not kept.

Column: mmc1.pdf-2-LASSO
Genes (9): ALOX15 CMBL GBP4 IFI44L IFNGR2 LILRB3 LOC107987425 PTGDR2 SLC51A

Column: mmc1.pdf-2-RF
Genes (8): ALOX15 GBP5 HES6 IFNGR2 LILRB3 MAOA PTGDR2 ZDHHC19

Column: mmc1.pdf-2-XGBoost
Genes (9): ALOX15 CLC CMBL HES6 IFI44L IFNGR2 LILRB3 MAOA PTGDR2

Column: mmc2.xlsx-Table_S1-Supplementary_Table_S1_Signature_gene_panels_for_22_immune_cell_types
Genes (101): ADGRG1 ADRB2 ANXA1 ANXA2 APMAP APOBEC3G ARID5B BEX3 C12orf75 C1orf21 CCL4 CCL5 CD300A CD74 CD99 CERS6 CLEC2D CLIC1 CST7 CTSC CTSW CX3CR1 DGKA DNAJB1 EFHD2 ELMO1 EPB41 FAAH2 FAM117B FBXO6 FCRL6 FGFBP2 FLNA FOSL2 GNLY GPR174 GYPC GZMA GZMB GZMH HCST HLA-C HLA-DPA1 HLA-DPB1 HLA-DRB1 HOPX ID2 IFITM2 IL18RAP IQGAP1 ITGB1 KLRB1 KLRD1 KLRG1 LEPROTL1 LGALS1 LIMD2 LYAR MCUB MLLT3 MYO1F MYOM2 NFKBIZ NKG7 OXNAD1 PACS1 PATL2 PDE3B PIM2 PITPNC1 PLEK PPP1CC PREX1 PRF1 PRKCH PROK2 PRSS23 PTPRC PYHIN1 RAB29 RASSF1 RIPOR2 RNASET2 RUNX3 S100A4 S1PR5 SARAF SEPTIN6 SERTAD3 SH3BGRL3 SPON2 SSH2 STAT3 STK17A STOM SYNE1 TMEM156 TPST2 YPEL3 ZEB2 ZNF10

Column: mmc2.xlsx-Table_S1-Unnamed_2
Genes (36): ABLIM1 ACTN1 AIF1 CCR7 DGKA EEF1B2 IL6ST LDHB LDLRAP1 LEF1 LTB MAL NELL2 NOSIP NUCB2 OXNAD1 PIM2 RGS10 RPL10 RPL22 RPL31 RPL32 RPLP1 RPS12 RPS13 RPS23 RPS3A RPS5 RPS6 S100B SATB1 SELL TCF7 TMEM123 TRABD2A TXK

Column: mmc2.xlsx-Table_S1-Unnamed_3
Genes (48): ABI3 ADGRG1 ANXA1 ANXA5 APMAP APOBEC3C APOBEC3G BIN2 C12orf75 C1orf21 CCL5 CD63 CD99 CLIC1 CLIC3 CST7 CTSW FCGR3A FCRL6 FGFBP2 GNLY GZMA GZMB GZMH HLA-DPB1 HOPX ITGB1 KLRD1 KLRG1 LGALS1 MYO1F NKG7 PLEK PPP2R5C PRF1 PRSS23 PYHIN1 S100A4 S1PR5 SH3BGRL3 SLAMF7 SPON2 SYNE1 SYNE2 TTC38 YWHAQ ZEB2 ZNF683

Column: mmc2.xlsx-Table_S1-Unnamed_4
Genes (91): ABLIM1 ACTN1 ADTRP APOO ATM BCL11B BTG2 CCR7 CD27 CD7 CEMIP2 CMTM8 CRIP2 EEF1A1 EPHX2 FBLN5 FCMR FLOT1 FOXP1 FYB1 FYN GALT GIMAP7 GLCCI1 GNAQ GPR183 HIVEP2 HOOK2 ICOS IL6ST IPCEF1 ITGA4 JUNB LBH LDLRAD4 LEF1 LIMS1 MAML2 MAN2A1 MAP3K1 MARCKSL1 NDFIP1 NR3C1 NR4A2 PASK PELI1 PIK3IP1 PKIA PLAC8 PRKCB PYHIN1 RADX RAPGEF6 RASA2 RCBTB2 RHOH RPL10 RPL11 RPL13A RPL19 RPL23A RPL34 RPL36 RPL38 RPL39 RPL4 RPS13 RPS14 RPS29 RPS6 RPS8 SELL SERINC5 SERP1 SESN3 SLC2A3 SMCHD1 SPINT2 ST8SIA1 TBC1D4 TCEA3 TCF7 TIAM1 TIGIT TLK1 TOX TPR TSHZ2 TXK YPEL5 ZNF331

Column: mmc2.xlsx-Table_S1-Unnamed_5
Genes (95): ADAM10 AHNAK ANKRD12 ANXA2 ARAP2 ARHGAP25 ARID5B C12orf75 CAST CBLB CCDC107 CCL5 CD27 CD74 CD81 CEMIP2 CERK CLDND1 CMC1 CRY1 CSRNP1 CST7 CXCR3 DPP4 DUSP16 DUSP2 E2F3 ELK3 FABP5 FCMR FLT3LG FYN GBP5 GPR174 GZMA GZMK GZMM HCST HLA-DPA1 HLA-DPB1 HNRNPLL ID2 IFITM2 IKZF3 IL10RA IL2RB ITGA4 JAML KLF12 LGALS1 LYAR MAN2A1 MDFIC MYADM NEK7 NFKB1 NIN NUCB2 ODF2L PAM PER1 PLEK PLP2 PPP2R5C PRKCH PYHIN1 RBMS1 REEP3 RESF1 RGS1 RHOC RHOH RNF19A RPLP1 RPSA SAMD3 SLAMF6 SMCHD1 SOS1 ST8SIA1 STAT4 STK17A SYNE1 SYNE2 TAB2 TGFB1 TIGIT TNFRSF25 TOX TPT1 TTC39C UTRN WDFY2 WIPF1 YARS1

Column: mmc2.xlsx-Table_S1-Unnamed_6
Genes (92): ADK ANXA1 APEX1 ARHGAP15 ARL6IP5 ARMH1 C1orf162 CARD16 CCM2 CCNH CCR4 CD27 CD48 CHST11 CISH CNST CSGALNACT1 CXCR4 CYSLTR1 DUSP16 EDA EEF1G EPB41 EZR FHIT FTL FXYD5 FXYD7 GATA3 GBP5 GCSAM GLIPR1 HSPB1 IL4R ISG20 KRT1 LBH LEF1 LPAR6 LSR MAD1L1 MAL MYC NCOR2 NEFL NOSIP NSD3 NSMCE1 NT5C ODC1 PI16 PIK3R1 PLCL1 PRKCA PTGER2 RBM38 RBMS1 RHOH RPL21 RPL22 RPL27A RPL5 RPS11 RPS12 RPS20 RPS25 RPS26 RPS4Y1 RPS5 RPSA SAT1 SELL SESN1 SESN3 SLC12A6 SLC40A1 SNED1 SORL1 STT3B TAFA1 TENT5C TESPA1 TGIF1 THEM4 TNFSF10 TRABD2A TRAT1 TXK UBL3 VIM XBP1 ZNF101

Column: mmc2.xlsx-Table_S1-Unnamed_7
Genes (92): AQP3 ARL4A AUTS2 BCL2 BHLHE40 BIRC3 BTLA CCR6 CCR7 CISH CMTM6 CTSA CTSH CXCR5 DDIT4 DUSP1 EIF1 ERN1 FKBP11 FOS FOSB FOXO1 FRY GPR65 HINT1 HLA-DRA HLA-DRB1 HOPX IER2 IER5 IL7R ITM2B ITPR1 JUN KAT2B KHDRBS2 KLF6 KLRB1 L3MBTL4 LGALS3 LMNA LST1 LTB MAP3K4 MT-ND2 MYBL1 NCK2 NFKBIA NME2 NPDC1 NR1D1 NSG1 PDE4D PIK3IP1 PLCB1 POLD4 PPP1R15A PRDM1 PTPN13 RCSD1 RORA RPL12 RPLP0 RPS19 RPS6KA3 RPS9 RUNX2 S100A10 S100A4 S100A6 SESN1 SH3BP2 SIPA1L1 SMAP2 SNX29 SSBP2 ST6GALNAC3 TAGAP TIMP1 TNFAIP3 TNFRSF4 TOB1 TPST1 TSC22D3 USP10 VAV3 VIM WWOX YWHAH ZCCHC7 ZFP36 ZFP36L1

Column: mmc2.xlsx-Table_S1-Unnamed_8
Genes (91): ACTB AFF3 ALCAM ANTKMT ARID5B ATXN1 BACH1 BIRC3 BTF3 BTG2 C12orf57 C1QBP CACNA2D3 CASK CTLA4 DDIT3 FCER1G FCMR FCRL3 FIRRM FOXP1 FOXP3 FXYD2 FYN GCNT4 GLCCI1 GPHN H1-4 HIP1 HLA-DOA HLA-DQA2 HNRNPA1 ID3 IER2 IKZF2 IL10RA IL2RA IL2RB ITGB7 JUN LDHB LDLRAD4 LEF1 MAP3K1 MLLT3 NPM1 NR4A2 OTULINL PDE3B PELI1 PLCL1 PSMB9 PYHIN1 RASA2 RBMS3 RGS1 RGS10 RNF214 RPL14 RPL18A RPL27A RPL35 RPL36A RPL37A RPL4 RPL7A RPS15 RPS21 RPS27 RPS29 RPS4X RPS7 RPS8 RTN1 S100A10 SELL SESN3 SHMT2 SKAP1 SLC38A1 SMCHD1 STAM TAFA2 TAGLN2 TBC1D4 TIGIT TNFRSF1B TPR TRAF1 USP15 VAV3

Column: mmc2.xlsx-Table_S1-Unnamed_9
Genes (95): AREG BLK CARD11 CCDC186 CCL4 CCL5 CCR4 CCR5 CCR6 CCR9 CD27 CD28 CD4 CD40LG CD44 CD69 CD74 CD83 CD86 CUX2 CXCR3 CXCR6 CXXC5 DDIT4 DUSP5 EPHB1 ERN1 FCGR3A GATA3 GNG7 GNLY GZMA GZMB GZMH GZMK HERPUD1 HIGD1A HLA-DPA1 HLA-DQA1 HLA-DRA HLA-DRB1 HLA-DRB5 ICOS IFNG IGFLR1 IL2RA IL32 IL4R IL6ST KLF2 KLRB1 KLRC1 KLRD1 KLRG1 KLRK1 LAMP5 LEF1 MYBL2 NKG7 NOPCHAP1 NT5E OPN3 PARK7 PAXX PDCD1 PECAM1 PHB1 PPIB PPM1K PTP4A1 RABGAP1L RASD1 RGS1 RGS7 RNASE6 RORC RTKN2 RUBCNL S100A11 S100A4 S100A6 SELENOS SELL SLC38A1 SOX4 STAT3 TAGLN2 TCF7 TGFB1 TIMP1 TNF TNFRSF21 TRAF4 VIM ZNF683

Column: mmc2.xlsx-Table_S1-Unnamed_10
Genes (58): ADK AFF3 APLP2 BACH2 BTG1 CALHM6 CAMK2D CD200 CD37 CD69 CD74 CD83 CEMIP2 CLEC2B CNTNAP2 COL19A1 CXCR4 DUSP1 FCER2 FCRL1 FOS FOXP1 GCNT1 H1-10 HVCN1 IL4R JUN KCNG1 KLF2 LAPTM5 LARGE1 MEF2C NCF1 P2RY14 PLPP5 RPL13 RPL18A RPL8 RPS19 RPS5 SARAF SATB1 SCN3A SELL SESN1 SKAP1 SLC38A11 STAG3 STK17A TAPT1 TCL1A TMEM123 TMSB10 TSPAN13 TXNIP YBX3 ZBTB16 ZNF318

Column: mmc2.xlsx-Table_S1-Unnamed_11
Genes (92): ABCB9 ANKRD28 AQP3 ATF5 B4GALT3 BIK BMP8B CD38 CD59 CEP128 CHPF COL18A1 DENND1B DERL3 ELL2 ERN1 ESR1 FKBP11 FKBP2 FNDC3B GAB1 GPR25 GPRC5D GPRIN3 HCST HIPK2 HM13 HSP90B1 HYOU1 IL6R INPP4A IQGAP2 IRF4 ITGB1 ITM2C JCHAIN LGALS1 LGALS3 LIME1 LMAN1 MAN1A1 MANEA MANF MTHFD2 MYDGF MYO1D MZB1 NHERF1 NIBAN1 NUCB2 NUGGC OSTC P4HB PDIA4 PERP PLAAT2 PLAAT3 PPIB PRDM1 RBM47 RRBP1 RUNX2 SDF2L1 SEC11C SEC24D SEC61A1 SEC61B SELENOS SEMA4A SLAMF7 SLC1A4 SLC44A1 SLCO3A1 SPATS2 SPCS2 SPCS3 SPN SRGN SRPRB SSR3 SSR4 SUB1 TNFRSF17 TP63 TRIB1 TVP23C TXNDC11 TXNDC5 UBE2J1 WARS1 XBP1 ZBP1

Column: mmc2.xlsx-Table_S1-Unnamed_12
Genes (18): ATP2A3 CCL4 CSF3R CXCL8 EGR1 JUND LTF LYZ MMP9 MYO1C NIBAN3 NR4A1 PEG10 RGS2 S100A12 S100A8 S100A9 TTN

Column: mmc2.xlsx-Table_S1-Unnamed_13
Genes (47): ACSM3 ADAM23 AEBP1 AFF3 APBB2 BACH2 BCL7A BMP3 CCDC112 CCDC191 CD24 CD79B CDC25B CDHR3 DDX54 DNMT3B DTX1 EMP2 GAS7 H1-2 H2AC6 HCK HIP1 HRK KANK2 LAMP5 LDLRAD4 LHPP NEIL1 NSMCE1 PCDH9 PPP1R14A REXO2 RGS16 RUBCNL SOX4 SPTBN1 STIM2 SYK TCL1A TFDP2 THUMPD1 TIFA WASF1 YBX3 ZEB2 ZNF106

Column: mmc2.xlsx-Table_S1-Unnamed_14
Genes (61): ABHD17A ADGRG1 AKR1C3 APMAP CCL4 CCL5 CD160 CD247 CD300A CD63 CD7 CLIC3 CMC1 CST7 CTSW CX3CR1 EFHD2 FCER1G FCGR3A FCRL6 FGFBP2 GNLY GZMA GZMB GZMH GZMM HCST HOPX IFITM1 IFITM2 IGFBP7 IL2RB ITGB2 JAK1 KLRB1 KLRC1 KLRD1 KLRF1 KLRK1 LITAF MATK MCTP2 MYOM2 NCR3 NKG7 PLAC8 PRF1 PRSS23 PTGDR PTGDS PYHIN1 RHOC S1PR5 SH2D1B SH2D2A SPON2 TBX21 TPST2 TTC38 TYROBP XCL2

Column: mmc2.xlsx-Table_S1-Unnamed_15
Genes (96): ABI3 ACTG1 ADAM28 ADGRE2 AFF3 AREG ARL4C BID BIN2 CALHM6 CARD16 CCSER1 CD1C CD48 CD74 CHST15 CIITA CLEC10A CLIC2 CPVL CST3 CTSC CYTIP DDIT4 DEDD2 DOK2 DRAP1 EEF1B2 EEF1G EIF3L EMP3 ENHO FABP5 FCER1A FLT3 GIMAP7 GPAT3 GPR183 GSN H3-3A HDAC9 HES1 HINT1 HLA-DMA HLA-DMB HLA-DPA1 HLA-DPB1 HLA-DQA1 HLA-DQB1 HLA-DRA HLA-DRB1 HLA-DRB5 HMGN1 INSIG1 ITGAL ITGB1 LMNA LY6E MAFB NAAA NDRG2 NEGR1 NME2 OAS1 PAG1 PEBP1 PHACTR1 POU2F2 PPA1 PPIA PSMB9 RHOB RPL10A RPL15 RPL23A RPL3 RPL5 RPLP0 RPS18 RPS2 RPS23 RPS3 RPS3A RPS5 RPS6 RPSA S100A6 SAMHD1 SELPLG SLC2A6 SPINT2 TNFSF10 TPPP3 TSPAN14 TUBA1B VMO1

Column: mmc2.xlsx-Table_S1-Unnamed_16
Genes (58): AFF3 ALOX5AP APP BCL11A BLNK C12orf75 CCDC50 CD2AP CLEC4C CLIC3 COBLL1 CYB561A3 DERL3 DNASE1L3 FCHSD2 FHIP1A GPR183 GZMB HSP90B1 IL3RA IRF4 IRF7 IRF8 ITM2C JCHAIN LILRA4 LIME1 LRRC26 LTB MZB1 NIBAN3 NUCB2 OFD1 P2RY14 PLAC8 PLD4 PPP1R14B PTCRA PTGDS PTPRCAP PTPRS RHEX RUNX2 SCT SEC61B SEL1L3 SERPINF1 SMPD3 SPCS1 SPIB STMN1 TCF4 TCL1A TPM2 TSPAN13 TXN UGCG ZFAT

Column: mmc2.xlsx-Table_S1-Unnamed_17
Genes (32): CCL3 CD14 CD68 CSF3R CXCL8 CXCR1 CXCR2 CYBB FCN1 GRN HIF1A HLA-DRA HLA-DRB1 IFIT1 IFITM2 IFNAR1 IL1B ISG15 ISG20 LGALS2 LYZ MAFB NAMPT NCF1 PTPRC RNASE6 S100A10 S100A8 S100A9 SOD2 TGFB1 VCAN

Column: mmc2.xlsx-Table_S1-Unnamed_18
Genes (20): CD68 CDKN1C CSF3R CYBB FCN1 GRN HIF1A HLA-DRA IFITM1 IFITM2 ISG15 LYZ NAMPT PTPRC S100A8 S100A9 SIGLEC10 SOD2 TCF7L2 TGFB1

Column: mmc2.xlsx-Table_S1-Unnamed_19
Genes (67): AIF1 ATP5F1E BCL2A1 CD52 CDH23 CDKN1C CKB CORO1A COTL1 CRIP1 CSF1R CST3 CSTB CTSL CTSS CX3CR1 CXCL16 FAM110A FCER1G FCGR3A FTH1 FTL GNG2 HCK HLA-E HMOX1 IFI30 IFITM2 IFITM3 LILRB1 LILRB2 LRRC25 LST1 LYN LYPD2 MS4A7 MT2A MTPN MTSS1 NEURL1 NINJ1 PECAM1 PILRA PSAP PTP4A3 PTPRC RABGAP1L RHOC RPS19 RPS27 S100A11 S100A4 SAT1 SCIMP SERPINA1 SH3BGRL3 SIGLEC10 SLC44A2 TCF7L2 TIMP1 TMSB4X TNFRSF1B TXNIP TYROBP VSIR WARS1 ZNF703

Column: mmc2.xlsx-Table_S1-Unnamed_20
Genes (50): ALDH2 ALOX5AP ANPEP BCL6 BST1 CD14 CD36 CD93 CKAP4 CLEC4E CSF3R CTSD CXCL8 CYP1B1 FCN1 FGR FOLR3 FOS FPR1 G0S2 GRN HIF1A IRS2 ITGAM JUN LRRK2 LYZ MEGF9 MNDA MS4A6A NAMPT PADI4 PLBD1 PTPRE QPCT RGS2 S100A12 S100A8 S100A9 S1PR3 SELL SGK1 SLC11A1 SLC2A3 THBS1 TMEM170B TNFAIP3 TREM1 VCAN VNN2

Column: mmc2.xlsx-Table_S1-Unnamed_21
Genes (84): ACY3 ANGPT1 ANKRD28 APEX1 ARMH1 ATP2C1 ATP8B4 AVP CAT CD34 CDK6 CPA3 CRHBP CXXC5 CYTL1 DDAH2 EBPL EGFL7 EIF3E ELMO1 EMID1 ERG ETS2 FABP5 FAM117A FCER1A FHL1 GATA2 GUCY1A1 H1-0 H1-10 H3-3A HMGA1 HOXA9 IGFBP7 IL18 ITM2C JCHAIN LAPTM4B LMO2 LYL1 MACROH2A1 MDK MED12L MEF2C MEIS1 MPP1 MSI2 MYADM MYB MZB1 NFE2 NKAIN2 NPR3 NREP NRIP1 NUCB2 P2RX1 PCBP2 PRDX1 PRSS2 PRSS57 RACK1 RBPMS RNF130 RPLP0 RPS24 SCN3A SERPINB1 SLC40A1 SMIM24 SOX4 SPINK2 SSBP2 ST8SIA6 STMN1 TAGLN2 TALDO1 TCF4 TFPI TSC22D1 TXN YBX3 ZNF385D
